Paper: PMC6763609
Gene lists read by software from the paper's tables and supplementary files (Rummagene). Names were converted to human gene symbols, whatever the organism studied; row order is not kept.

Column: Table_5.XLSX-Cell_Type_and_AD_Genes-Cell_Type_Specific_and_AD_related_gene_expression
Caption: to our model. RNAseq data for cell-specific marker gene expression results are summarized in **Supplementary Table S5**  Click here for additional data file
Genes (39): NKX2-1, SLC17A7, GLRA1, HLA-A, DCX, PLG, CALB2, FEZF2, HOXB6, GFAP, CHAT, DAB1, LRP1, TREM2, APP, HOXA1, A2M, MME, TH, TBR1, EN1, SATB2, CUX1, IDE, PSEN1, ALDH1L1, BAX, MAPT, APOE, GAD1, PSEN2, PLAU, RELN, HOXB4, HSPA1B, OLIG2, FOXG1, BACE1, GAD2

Column: Table_4.XLSX-KEGG_Ligand-Receptor_Details-Unnamed_4
Caption: receptors (Berbari et al., 2009). Interestingly, the KEGG “Neuroactive Ligand Receptor Interaction Pathway” (see **Supplementary Table S4**)  Click here for additional data file
Genes (219): HRH4, GHSR, HTR2C, CYSLTR1, GRIN2B, GPR83, TSHR, GRM3, GLP1R, MTNR1A, GRPR, NPFFR2, NTSR1, BDKRB2, HRH3, PLG, AVPR1A, GRM1, GLP2R, GRM4, F2RL2, P2RX4, GRIK3, C5AR1, TSPO, GLRB, P2RX1, CHRNA10, GABRG2, GRIK4, GABRB1, MC2R, GRIN3A, PTGIR, DRD1, GABRG1, SSTR4, LPAR2, CHRNA1, OPRL1, GRM5, LTB4R, S1PR5, HTR1A, CHRNB4, PTGER1, VIPR1, ADRA1D, RXFP1, GRID2, BRS3, ADORA2A, CHRM2, HTR1D, HTR5A, CNR1, HRH2, NPBWR1, GPR50, CHRM4, NPY2R, GCGR, ADCYAP1R1, MC1R, PTH2R, NPY1R, CRHR2, GABRG3, ADRA2A, THRB, P2RY1, CYSLTR2, P2RY4, TRPV1, MCHR1, PTH1R, ADRB2, P2RX7, CALCR, THRA, PARD3, SSTR3, GABRA1, HTR2B, CCKBR, SSTR2, S1PR2, OXTR, GRIN2A, CRHR1, MCHR2, LPAR1, GRIA3, OPRM1, GRIN1, GRIA2, GRIK5, PTAFR, GABRB3, GALR2, GRM2, CHRNE, OPRD1, RXFP2, LPAR3, PRL, P2RX3, GABBR2, PTGDR, DRD4, SSTR5, TBXA2R, LPAR4, HCRTR1, GABRR2, OPRK1, PRLR, LPAR6, CHRM1, EDNRA, GABBR1, CHRNA6, GRIN3B, GRID1, GRIN2D, GRM6, GRIK1, NR3C1, GABRA2, HTR1B, ADRA2C, S1PR1, DRD5, GIPR, EDNRB, ADORA1, GLRA1, PRSS1, S1PR3, KISS1R, AGTR1, PTGER3, P2RY2, CHRM5, NPY5R, CHRND, GRM8, PTGFR, CALCRL, ADRA1B, DRD2, NMUR1, PTGER4, CHRNA5, GRM7, P2RX6, GLRA2, HTR1E, CHRNA4, ADRB3, P2RY14, PTGER2, GPR156, GABRA3, APLNR, HTR2A, GRIA4, TACR1, C3AR1, ADRA2B, P2RY11, CCKAR, AGTR2, ADRA1A, HRH1, GABRA5, P2RX5, MC4R, GABRR1, ADORA2B, GABRQ, GALR1, LEPR, GPR35, CHRNA3, GRIA1, GALR3, MAS1, P2RY6, CHRNB1, GABRD, ADRB1, LHCGR, P2RX2, GABRB2, GABRE, NMBR, LTB4R2, CHRNB2, F2R, SSTR1, GLRA3, TACR2, CHRNA9, CHRM3, F2RL1, GHR, HTR7, F2RL3, HTR6, NMUR2, GRIN2C, GABRP, TACR3, VIPR2, GRIK2, CHRNA7, GABRA4, HCRTR2

Column: Table_3.xlsx-kegg_UP_42_vs_H9-Genes
Caption: DN genes were hsa04512: ECM–receptor interaction (COK11A1, FNDC1). Complete GATHER results are included in **Supplementary Table S3**  Click here for additional data file
Genes (5): ADRA1B, DKK1, TNFSF10, ALDH1A2, MME

Column: Table_3.xlsx-kegg_DOWN_42_vs_H9-Genes
Caption: DN genes were hsa04512: ECM–receptor interaction (COK11A1, FNDC1). Complete GATHER results are included in **Supplementary Table S3**  Click here for additional data file
Genes (5): GDA, NTRK1, A4GALT, SERPIND1, GALNT3

Column: Table_1.XLSX-DEG-Unnamed_0
Caption: of the H9 DEG comparisons, FC values, statistics, and DEG status is included in **Supplementary Table S1**  Click here for additional data file
Genes (86): PLAAT4, ZNF280D, FMOD, PRR32, GAS2L2, DAW1, ADRA1B, HAPLN1, SERPINA3, RNF212, PCDHA3, ODAD1, DLX4, ZNF506, CIMIP5, TMEM255A, NR2E1, ERP27, UTS2, CFAP47, KCNMB1, AKAP14, CFAP126, FAM216B, PPP1R17, TEKT1, RADX, DYNLT5, CFAP100, ZNF135, NTRK1, TYMP, C10orf105, ANKUB1, LRRC71, COL8A1, VWA3A, CLIC5, TMC5, DKK1, STAC2, CXCL14, DNAH11, SCN1A, TNFSF10, COL19A1, ALDH1A2, CPNE6, COL11A1, A4GALT, HOATZ, MME, SHISA2, DNAAF1, FEZF1, CFAP70, CALHM2, ABI3BP, SPAG17, ANKRD66, PARVG, INSRR, KIAA2012, SP8, NEK5, ZNF585B, DNAI2, STOML3, APOL1, GRP, EGFLAM, PCP4, GDA, NHLRC4, HP, STXBP6, FNDC1, MAP3K19, USH2A, SERPIND1, CFAP45, SLC12A1, CFAP161, GALNT3, CD109, ZNF841
